Source: Rummagene, which extracts columns of genes from supplementary tables. Genes are given as human symbols even where the study used another organism, and not in the table's order.

Genes (7): CD14, CD19, CD4, CD83, CD8A, IL7R, NCAM1
Column: v1.xml-TABLE_I-Antibody_specificity

Paper: PMC2935631
